Paper: PMC11340991
Source: Rummagene, which extracts columns of genes from supplementary tables. Genes are given as human symbols even where the study used another organism, and not in the table's order.

Column: pbio.3002723.s005.xlsx-AnnotSV_all_tissue_specific-Gene_name
Genes (1245): AADAC ABCA13 ABCB4 ABCG1 ABI3BP ABL2 ABR ABTB3 ACAN ACAT1 ACSL5 ACSS3 ACTL6A ACTN1 ACVR1C ADAM10 ADAM22 ADAM28 ADAM29 ADAM33 ADAMTS14 ADAMTS17 ADAMTS19 ADAMTS20 ADAMTSL1 ADCY3 ADCY5 ADGRB3 ADGRE3 ADGRG2 ADGRG6 ADGRL3 ADGRV1 ADK AFAP1L2 AFF2 AFF3 AGMO AGO1 AHI1 AK8 AKAP6 ALG6 ALK ALPK1 ANGPT1 ANK2 ANK3 ANKEF1 ANKIB1 ANKRD13C ANKRD22 ANKRD28 ANKRD44 ANKRD45 ANKRD6 ANKS1B ANO2 ANO9 AP1G1 APOH APOOL ARB2A ARFRP1 ARHGAP10 ARHGAP15 ARHGAP25 ARHGAP26 ARHGAP39 ARHGAP6 ARHGAP8 ARHGEF17 ARHGEF9 ARID2 ARIH2 ARL13B ARLN ARMC10 ARMC9 ARMH4 ARPIN ARPIN-AP3S2 ARSL ASGR1 ASIC2 ASTN2 ASXL1 ATG7 ATM ATP10B ATP11C ATP8A1 ATP8A2 ATP8B4 ATP9B ATRNL1 ATRX ATXN1 AUTS2 AVP AXDND1 BABAM2 BACH2 BAHD1 BAIAP2L1 BANK1 BAZ1A BAZ2A BBS7 BCAR3 BCO1 BCO2 BDNF BGLAP BICD1 BICDL1 BLTP1 BMPER BMPR2 BNC2 BRCA2 BRF1 BRINP1 BRK1 BRWD1 BTAF1 BTBD9 BTD C10orf90 C1orf21 C8G CACNA1A CACNA1B CACNA1C CACNA2D1 CACNA2D3 CADM2 CADM4 CAGE1 CALCR CALN1 CAMKMT CAP2 CAPN6 CARHSP1 CARMIL1 CARS2 CASK CASP4 CASP8AP2 CCBE1 CCDC102B CCDC171 CCDC175 CCDC30 CCDC50 CCDC60 CCDC85A CCDC93 CCNK CCNY CCSER1 CCSER2 CDC25A CDH13 CDH18 CDH2 CDH20 CDH4 CDH6 CDH9 CDK14 CDK19 CDK5RAP1 CDK5RAP2 CDK6 CDKAL1 CDKL5 CDYL2 CELF2 CENPI CENPP CEP112 CEP120 CEP128 CEP162 CEP192 CETP CFAP299 CFAP47 CFAP77 CFH CGGBP1 CHCHD6 CHD7 CHDH CHEK1 CHL1 CHN1 CHRDL1 CHSY3 CLCN6 CLDN14 CLDN16 CLEC16A CLIC5 CLNK CLRN3 CLSTN2 CLVS1 CMC2 CMIP CNBD1 CNNM2 CNTN1 CNTN5 CNTNAP2 CNTNAP5 COA1 COA8 COBL COG5 COL11A1 COL19A1 COL1A1 COL20A1 COL21A1 COL22A1 COL24A1 COL26A1 COL6A6 COLEC10 CORO1C CPEB1 CPLX2 CPM CPN1 CPNE8 CPQ CPXM2 CRADD CRB1 CREB5 CRYBG1 CSMD1 CSMD2 CSMD3 CSRNP3 CTDSPL2 CTNNA2 CTNNA3 CTNNAL1 CTNND2 CTXND1 CUL1 CUL2 CUX2 CYP20A1 CYP27A1 CYP4F22 DAB1 DACH2 DAP DCAF10 DCC DCDC1 DCDC2 DCLK1 DCUN1D4 DCX DDA1 DDAH1 DENND11 DENND4A DERA DGKB DHRSX DHX15 DHX30 DHX57 DIAPH1 DIAPH2 DIAPH3 DIP2A DLG2 DLGAP1 DLGAP5 DMBX1 DMD DNAAF5 DNAH11 DNAH14 DNAH8 DNAH9 DNAI7 DNAJC13 DNER DOCK2 DOCK3 DOCK4 DOK6 DPF3 DPP10 DPP6 DPP8 DRC8 DRICH1 DSCAM DST DSTYK DYNC2H1 DYNC2I1 E2F3 ECD ECT2 EDA EDIL3 EFCAB5 EFCAB8 EFHC2 EGFLAM EHBP1 EIF3M EIF4G3 ELAPOR2 ELAVL4 ELMO1 ELP4 EMC10 ENOX1 ENTPD4 ENTREP2 EPB41 EPB41L2 EPB41L4A EPB41L5 EPC1 EPHA6 EPS8 ERBB4 ERC1 ERC2 ERI1 ERICH1 ESR1 ESR2 ESRRG EVA1C EVC EVI5 EXOC2 EXOC3L2 EYA1 EYS FAAH2 FAM131B FAM13B FAM184A FAM184B FAM193A FAM222B FANCL FARS2 FAT4 FBH1 FBN1 FBN2 FBXL17 FBXL20 FBXO8 FER FGF10 FGF14 FHIP2A FHIT FLOT1 FMN1 FMNL2 FNBP1 FOCAD FOXK2 FOXN3 FOXP2 FPGT-TNNI3K FRMD4A FRMD6 FRMPD4 FSD1L FSTL4 FTCDNL1 FTO FUT9 GABBR2 GABRB1 GABRB2 GABRG3 GALK2 GALNT17 GALNT2 GALNTL6 GARNL3 GATA2 GBE1 GDA GDAP1 GLB1 GLCCI1 GLDC GLI3 GLRA2 GNA11 GNAT3 GNB1L GPC5 GPHN GPR107 GPR139 GPR158 GPR179 GREM2 GRIA2 GRID1 GRIK1 GRIK3 GRIK4 GRIN2A GRIN2B GRIP1 GRM1 GRM3 GRM8 GSDMA GSG1 GSG1L GSTCD GTF2B GUCY1A2 GVQW3 HACE1 HAPSTR1 HAT1 HAUS6 HCN1 HDAC1 HDAC9 HDGFL3 HECW1 HEPACAM2 HEXB HHAT HIBADH HIVEP3 HK1 HMGB1 HOXC4 HPF1 HPSE2 HS3ST3A1 HSD17B13 HSD17B3 HSD17B4 HSF4 HSP90AA1 HSPA12A HTR1F HTR2C HUS1 ICA1 IDE IGSF10 IGSF11 IHO1 IL13RA1 IL1RAPL1 IL1RAPL2 IL7 IMMP2L IMPG1 INO80 INPP5A INPP5D INSYN2B INTS6 INVS IP6K1 IPMK IPPK IQANK1 IQCJ IQCJ-SCHIP1 IQGAP1 IRGM ITFG1 ITGA8 ITGAM ITGBL1 JADE2 JAG2 JAK1 JAK2 JAKMIP2 KANTR KAT6A KATNIP KBTBD12 KCNC2 KCND2 KCNH5 KCNH7 KCNIP1 KCNJ14 KCNJ3 KCNJ6 KCNK2 KCNMB2 KCNQ1 KCNQ5 KCNS3 KCNT1 KCNT2 KDM1A KDM2B KDM4B KDM5A KDM6A KIAA0825 KIAA1217 KIAA1549 KIAA1549L KIAA1958 KIF13B KIF1C KIF26B KIF7 KIFAP3 KLF13 KLHDC1 KLHDC10 KLHL13 KLHL22 KLHL23 KMT2E KRABD1 KRT26 KSR2 KYNU LAMA1 LAMB4 LAT2 LBH LCLAT1 LCORL LDB2 LDLRAD3 LEF1 LEPR LGR4 LHFPL2 LIMCH1 LIMK2 LINGO2 LLGL2 LMAN1 LMO7 LMTK2 LNPEP LOC102724159 LOC400499 LOXHD1 LPAR1 LPP LRBA LRP12 LRP1B LRRC47 LRRC49 LRRC4C LRRIQ4 LRRTM3 LRRTM4 LSAMP LSM11 LTO1 LUZP2 LYN LYPD6B MACROD2 MACROH2A2 MAGI1 MAGI2 MAGI3 MALRD1 MAML2 MAML3 MAOB MAP2 MAP2K1 MAP3K13 MAP3K20 MAPK10 MARCHF1 MARVELD2 MAST2 MAST4 MATN2 MBD5 MBLAC2 MBNL2 MBOAT2 MCC MCHR2 MCTP1 MDGA2 MDH1B ME1 ME3 MEAK7 MED1 MEF2A MEF2C MEI1 MEIS2 METTL15 MFHAS1 MGAT4A MGAT5 MGMT MIA2 MIB1 MID1 MIGA1 MINDY4 MIOS MIX23 MLIP MLLT10 MLLT3 MMD2 MNAT1 MPP4 MPPED2 MPRIP MRAS MRE11 MROH2B MROH5 MSH3 MSL3 MTDH MTHFD2L MTMR7 MTRES1 MYCBPAP MYH14 MYL1 MYO10 MYO18B MYO1E MYO9A MYOF MYT1L N4BP2L2 NAALADL2 NAB1 NAE1 NAV2 NAV3 NBAS NBEA NBPF19 NCAM2 NCEH1 NCKAP5 NCOA1 NDC1 NDC80 NDFIP2 NDUFAF6 NEB NECAB1 NEDD9 NEFM NEK11 NEK7 NELL1 NELL2 NEO1 NETO2 NEURL1 NFATC2 NFIA NFILZ NGEF NGFR NHLRC2 NHS NID1 NIN NIPAL2 NLGN1 NLRP1 NMNAT1 NMNAT2 NOD1 NOL4 NOL4L NOL9 NOX4 NOXA1 NPAS3 NPEPL1 NPLOC4 NRCAM NREP NRG3 NRG4 NRK NRXN1 NRXN3 NSMCE2 NSUN2 NSUN7 NTN4 NUDT3 NUP43 NYAP2 OASL OCA2 ONECUT2 OPA1 OPCML OPRM1 OR9Q1 OSBPL10 OSBPL1A OSBPL9 OSGIN2 OXR1 OXSR1 OXTR PACS2 PAK3 PAK4 PALLD PAPPA2 PARD3 PARL PARP11 PASK PATJ PAX3 PCBP3 PCCA PCDH15 PCNX2 PCSK1 PCSK5 PCSK6 PDE1A PDE1C PDE3A PDE4B PDE4D PDHX PDLIM5 PDZD2 PEBP4 PEPD PEX7 PGAP1 PGR PHACTR1 PHACTR2 PHF21B PHF3 PHLPP1 PHOSPHO2-KLHL23 PHTF2 PIEZO2 PIK3C2A PIN4 PITPNM2 PLA2G2A PLA2G6 PLCB1 PLCB4 PLD1 PLEKHA5 PLEKHA6 PLG PLPPR5 PLXDC2 PLXNC1 PMF1-BGLAP PMFBP1 POGZ POLD3 POLRMT POU6F2 PPAT PPFIBP1 PPIG PPM1D PPM1E PPM1H PPM1L PPP1R12B PPP1R9A PPP2R2C PPP6R1 PRAG1 PRIM2 PRKAB2 PRKACB PRKAG2 PRKCA PRKCE PRKD1 PRKDC PRKG1 PRKN PRKRIP1 PRLR PRP4K PRR14L PRR5 PRR5-ARHGAP8 PRUNE1 PSD2 PSMA3 PTCD3 PTK7 PTPN1 PTPN3 PTPN4 PTPRD PTPRK PTPRM PTPRN2 PTPRT PWP2 PXDNL PYHIN1 R3HDM1 RAB10 RAB11FIP4 RAB25 RAB27B RAB31 RAB33B RAB3C RAB8B RABEPK RABGAP1L RAD50 RAD54L2 RAI1 RAI2 RALGAPA2 RALGPS1 RALY RALYL RANBP3L RAP1A RAPGEF1 RAPGEF4 RARA RARB RASAL2 RBCK1 RBFOX1 RBMS3 RBP2 RCHY1 RCOR1 REEP3 RELN REPS1 RERE RFC3 RFTN1 RFXAP RGS6 RGS7 RGS9 RGSL1 RHOBTB3 RIC1 RIMS2 RNASEH2B RNASEL RNF169 RNF180 RNF212B RNGTT RNLS ROBO1 ROBO2 RORA RPH3AL RPRD1A RPS10-NUDT3 RPS6KA3 RPTOR RREB1 RTL9 RTN1 RUVBL1 SALL4 SAMD12 SAMTOR SARS2 SASH1 SCAF8 SCAP SCAPER SCD5 SCFD2 SCIN SCLT1 SCN2A SCN4A SCN5A SEC14L5 SEMA3E SEMA4B SEMA5A SEMA6C SEMA6D SENP1 SENP7 SEPTIN9 SERGEF SERINC3 SERPINB13 SERPINI2 SESN1 SESTD1 SETD7 SEZ6L SFXN5 SGCD SGCZ SGMS2 SGSM2 SH2D4B SH3GL3 SH3KBP1 SHANK2 SHISA6 SHISA9 SHROOM2 SHROOM3 SI SIGLEC10 SIK2 SIK3 SIPA1L1 SIPA1L2 SKI SLC10A7 SLC12A3 SLC16A7 SLC17A3 SLC22A15 SLC24A2 SLC25A21 SLC25A48 SLC25A53 SLC2A2 SLC30A7 SLC30A8 SLC35D2 SLC35F1 SLC35F2 SLC35F5 SLC38A9 SLC3A2 SLC43A1 SLC4A7 SLC4A8 SLC5A11 SLC7A11 SLC7A6 SLC7A8 SLC8A1 SLC9C1 SLCO1A2 SLCO1B3-SLCO1B7 SLCO2A1 SLCO6A1 SLX4IP SMAD6 SMCHD1 SMG6 SMIM35 SMOC2 SMYD3 SNAP23 SNAP91 SND1 SNPH SNTG1 SNX25 SNX32 SOBP SORBS1 SORCS2 SORCS3 SOX5 SPAG16 SPAG17 SPAG9 SPATA16 SPIDR SPIN1 SPOCK3 SPRED1 SPTAN1 SPTBN1 SRPK2 SRRM3 SRRM4 SSH2 ST6GALNAC3 ST6GALNAC5 STAC STAP1 STAP2 STAU2 STK10 STK17A STK32C STK4 STX18 STX8 STXBP3 STXBP5L SUMF1 SUPT3H SUSD5 SV2C SWAP70 SYBU SYN3 SYNCRIP SYNDIG1 SYNE2 SYT16 SYT2 SYT6 SYTL4 TAB1 TAF4 TAFA1 TALDO1 TANC2 TAOK3 TBC1D12 TBC1D22A TBC1D5 TBC1D9 TBCD TBCEL-TECTA TBL1X TBXAS1 TCAIM TCF12 TEAD1 TECTA TENM1 TENM2 TERB1 TEX35 TFCP2 TFDP2 TFRC TG TGFB3 TGFBR3 TGFBRAP1 THADA THRAP3 THSD4 THSD7B THUMPD2 TIAM1 TIGIT TIMP3 TIPARP TLK1 TLN2 TM4SF18 TMCC3 TMEM117 TMEM156 TMEM178B TMEM229B TMEM232 TMEM263 TMEM63B TMEM69 TMEM74 TMEM87A TMEM94 TMIGD3 TMTC1 TMTC4 TNFRSF14 TNIP3 TNKS TNNI3K TNRC18 TNRC6B TNS1 TNS3 TOP6BL TPRA1 TRAK2 TRAP1 TRARG1 TRIM67 TRIP12 TRPC1 TRPC6 TRPM1 TRPM3 TRPM6 TRPM7 TSHR TSPAN18 TSPAN2 TSPAN9 TSPEAR TTC17 TTC28 TTC29 TTC6 TTLL10 TTN TTYH2 TUBGCP3 TXNRD1 UAP1 UBAP2 UBE2D3 UBE2N UBE2R2 UBE2W UBE3D UBN2 UCK2 UGGT2 UGT1A10 UGT1A3 UGT1A4 UGT1A5 UGT1A6 UGT1A7 UGT1A8 UGT1A9 UGT2B7 ULK4 UNC13C USF3 USH2A USP22 USP24 USP40 USP45 UTRN UXT VAPA VAT1L VAV3 VAX2 VCF1 VIRMA VOPP1 VPS13C VPS26C VPS52 VPS8 VRK2 VWA8 VWC2L VWCE VWF WDFY1 WDPCP WDR25 WDR43 WDR59 WDR93 WNK2 WNT7B WSB1 WSCD2 WWC3 WWOX WWTR1 XDH XK XPR1 XRCC5 XXYLT1 XYLT1 YAP1 YES1 ZBED1 ZBTB20 ZBTB42 ZC4H2 ZCCHC4 ZCWPW2 ZDHHC15 ZDHHC6 ZFP2 ZFP64 ZNF208 ZNF223 ZNF257 ZNF280C ZNF333 ZNF385D ZNF391 ZNF407 ZNF454 ZNF507 ZNF521 ZNF536 ZNF573 ZNF578 ZNF616 ZNF619 ZNF652 ZNF654 ZNF664-RFLNA ZNF680 ZNF697 ZNF713 ZNF74 ZNF804B ZNF805 ZSWIM6

Column: pbio.3002723.s005.xlsx-AnnotSV_DLPFC-Gene_name
Genes (782): AADAC ABCA13 ABCG1 ABI3BP ABL2 ABR ABTB3 ACAN ACAT1 ACSL5 ACVR1C ADAM10 ADAM28 ADAM29 ADAM33 ADAMTS14 ADAMTS17 ADAMTS20 ADAMTSL1 ADCY5 ADGRB3 ADGRE3 ADGRG2 ADGRG6 ADGRL3 ADK AFAP1L2 AFF2 AFF3 AGMO AGO1 AHI1 AK8 AKAP6 ALG6 ALK ALPK1 ANK2 ANK3 ANKEF1 ANKRD13C ANKRD44 ANKRD45 ANKS1B ANO2 ANO9 AP1G1 APOH APOOL ARB2A ARHGAP10 ARHGAP15 ARHGAP39 ARHGAP8 ARIH2 ARL13B ARMC10 ARMC9 ARPIN ARPIN-AP3S2 ASIC2 ASTN2 ATG7 ATP10B ATP8A1 ATP8A2 ATP9B ATRX AUTS2 AVP AXDND1 BABAM2 BAHD1 BAIAP2L1 BAZ1A BAZ2A BBS7 BCO1 BCO2 BDNF BICDL1 BLTP1 BMPR2 BNC2 BRF1 BRK1 BRWD1 BTAF1 BTBD9 C10orf90 C1orf21 C8G CACNA1A CACNA1C CACNA2D3 CADM2 CADM4 CAGE1 CALN1 CAMKMT CAP2 CARHSP1 CASP4 CCDC171 CCDC175 CCDC30 CCDC93 CCNK CDC25A CDH13 CDH18 CDH2 CDH4 CDH9 CDKL5 CDYL2 CELF2 CENPI CEP120 CEP128 CEP162 CETP CFAP77 CFH CGGBP1 CHCHD6 CHD7 CHDH CHEK1 CHRDL1 CHSY3 CLDN16 CLEC16A CLNK CLRN3 CLSTN2 CMC2 CNBD1 CNNM2 CNTN1 CNTN5 COA1 COBL COL19A1 COL1A1 COL24A1 COL26A1 COL6A6 CORO1C CPEB1 CPM CPXM2 CRADD CSMD1 CSMD3 CTNNA2 CTNNA3 CTNNAL1 CTXND1 CUL2 CUX2 CYP20A1 CYP27A1 CYP4F22 DACH2 DAP DCAF10 DCC DCDC1 DCLK1 DCX DENND11 DENND4A DGKB DHRSX DHX15 DHX57 DIAPH2 DIAPH3 DLG2 DLGAP1 DLGAP5 DMBX1 DNAAF5 DNAH9 DNAI7 DNER DOCK2 DOCK3 DOK6 DPF3 DPP10 DPP6 DRC8 DRICH1 DSCAM DST DSTYK DYNC2H1 E2F3 ECT2 EFCAB8 EFHC2 EGFLAM EIF4G3 ELAPOR2 ELP4 EMC10 ENOX1 ENTPD4 EPB41 EPB41L5 EPC1 EPHA6 ERBB4 ERC1 ERC2 ERI1 ERICH1 ESR1 ESR2 ESRRG EVA1C EVC EVI5 EXOC2 EYS FAM131B FAM13B FAM184B FAM193A FAM222B FBH1 FBN1 FBXL17 FBXL20 FBXO8 FGF10 FGF14 FHIP2A FHIT FLOT1 FMN1 FMNL2 FNBP1 FOCAD FOXN3 FOXP2 FRMD6 FRMPD4 FSD1L FSTL4 FTCDNL1 GABBR2 GABRB1 GABRG3 GALK2 GALNT17 GALNT2 GALNTL6 GATA2 GDA GLB1 GLI3 GNAT3 GNB1L GPR107 GPR139 GPR158 GPR179 GREM2 GRIK1 GRIN2B GRIP1 GRM1 GRM3 GRM8 GSDMA GSG1 GSG1L GSTCD GTF2B GVQW3 HACE1 HAUS6 HCN1 HIBADH HMGB1 HOXC4 HPF1 HPSE2 HS3ST3A1 HSD17B13 HSD17B3 HSD17B4 HSF4 HSP90AA1 HUS1 IGSF10 IHO1 IL13RA1 IL1RAPL2 INO80 INPP5A INPP5D INTS6 IP6K1 IPPK IQANK1 IQGAP1 ITGAM JADE2 JAK1 JAK2 JAKMIP2 KAT6A KATNIP KCNC2 KCND2 KCNH7 KCNIP1 KCNJ14 KCNJ3 KCNMB2 KCNQ1 KCNT1 KDM2B KDM4B KDM5A KDM6A KIAA1549 KIAA1549L KIAA1958 KIF1C KIF26B KLHDC1 KLHL13 KLHL23 KRABD1 KRT26 KSR2 KYNU LAMB4 LAT2 LCLAT1 LEPR LGR4 LHFPL2 LIMCH1 LIMK2 LINGO2 LMO7 LMTK2 LOC102724159 LOC400499 LOXHD1 LPAR1 LPP LRBA LRP12 LRP1B LRRC4C LRRIQ4 LRRTM4 LSAMP LSM11 LTO1 LUZP2 LYPD6B MAGI1 MAGI2 MAGI3 MALRD1 MAP2 MAP2K1 MAP3K20 MARVELD2 MAST2 MAST4 MATN2 MBLAC2 MBNL2 MBOAT2 MCHR2 MCTP1 MDGA2 ME1 ME3 MEAK7 MED1 MEI1 METTL15 MGAT4A MGAT5 MGMT MIA2 MID1 MIGA1 MINDY4 MIOS MLLT10 MMD2 MPRIP MRAS MRE11 MROH5 MSH3 MTDH MTMR7 MTRES1 MYH14 MYO18B MYOF MYT1L N4BP2L2 NAE1 NAV2 NBPF19 NCAM2 NCKAP5 NDC1 NDC80 NDFIP2 NEB NEDD9 NEFM NEK11 NELL1 NELL2 NEO1 NEURL1 NFILZ NGEF NGFR NID1 NIN NIPAL2 NLGN1 NLRP1 NMNAT1 NOD1 NOL4 NOL4L NOL9 NOX4 NOXA1 NPAS3 NPEPL1 NPLOC4 NRG3 NRG4 NRK NRXN3 NSUN2 NSUN7 NTN4 NUDT3 NUP43 NYAP2 OASL OCA2 ONECUT2 OPCML OSBPL10 OSBPL1A OSBPL9 OXR1 OXTR PACS2 PAK4 PAPPA2 PARP11 PASK PATJ PCBP3 PCCA PCDH15 PCSK1 PCSK6 PDE1A PDE1C PDE4B PDE4D PDZD2 PEBP4 PEPD PEX7 PGR PHACTR1 PHF21B PHF3 PHLPP1 PHOSPHO2-KLHL23 PIEZO2 PIK3C2A PITPNM2 PLA2G2A PLA2G6 PLCB4 PLEKHA6 PLPPR5 PLXNC1 PMFBP1 POLRMT POU6F2 PPAT PPIG PPM1D PPM1L PPP1R12B PPP2R2C PPP6R1 PRAG1 PRKAB2 PRKAG2 PRKCE PRKD1 PRKDC PRKG1 PRKN PRKRIP1 PRLR PRR14L PRR5 PRR5-ARHGAP8 PRUNE1 PSD2 PSMA3 PTK7 PTPN3 PTPN4 PTPRD PTPRK PTPRM PTPRN2 PTPRT PWP2 PXDNL PYHIN1 RAB11FIP4 RAB25 RAB31 RAB3C RAB8B RABEPK RABGAP1L RAD50 RAD54L2 RAI1 RALY RALYL RAP1A RAPGEF1 RARA RARB RBCK1 RBFOX1 RCOR1 RELN REPS1 RFC3 RGS7 RHOBTB3 RIC1 RNF169 RNF212B ROBO1 ROBO2 RORA RPH3AL RPRD1A RPS10-NUDT3 RPTOR RREB1 RTN1 SALL4 SASH1 SCAF8 SCAPER SCD5 SCIN SCLT1 SEC14L5 SEMA4B SEMA5A SEMA6C SEPTIN9 SERGEF SERINC3 SERPINB13 SEZ6L SFXN5 SGCD SGCZ SGSM2 SH2D4B SH3KBP1 SHANK2 SHISA6 SHROOM2 SI SIGLEC10 SIK2 SIK3 SLC12A3 SLC22A15 SLC24A2 SLC25A21 SLC25A48 SLC25A53 SLC35D2 SLC38A9 SLC3A2 SLC43A1 SLC5A11 SLC7A6 SLC8A1 SLCO1B3-SLCO1B7 SLCO2A1 SMAD6 SMCHD1 SMG6 SMIM35 SNAP23 SND1 SNPH SNX32 SORCS2 SORCS3 SPAG17 SPIDR SPIN1 SPRED1 SPTAN1 SPTBN1 SRPK2 SRRM3 ST6GALNAC3 STAC STAP1 STAP2 STAU2 STK10 STK17A STK32C STX18 STXBP3 STXBP5L SUMF1 SUPT3H SUSD5 SWAP70 SYN3 SYNCRIP SYNE2 SYT2 SYT6 SYTL4 TALDO1 TAOK3 TBC1D22A TCAIM TCF12 TENM1 TFDP2 TFRC TG TGFBR3 THADA THRAP3 THSD4 THSD7B TIAM1 TIGIT TLK1 TLN2 TM4SF18 TMCC3 TMEM156 TMEM178B TMEM229B TMEM263 TMEM69 TMEM87A TMEM94 TMIGD3 TMTC1 TMTC4 TNFRSF14 TNIP3 TNKS TNS1 TOP6BL TPRA1 TRAP1 TRIM67 TRIP12 TRPC1 TRPM1 TRPM3 TRPM6 TRPM7 TSPAN18 TSPAN2 TTC28 TTC29 TTC6 TTLL10 TTYH2 TUBGCP3 TXNRD1 UAP1 UBAP2 UBE2D3 UBE2N UBE2R2 UBE2W UBE3D UGGT2 UGT1A10 UGT1A3 UGT1A4 UGT1A5 UGT1A6 UGT1A7 UGT1A8 UGT1A9 ULK4 UNC13C USP22 VAPA VAT1L VAV3 VCF1 VIRMA VOPP1 VPS26C VPS52 VPS8 VWA8 VWC2L VWCE VWF WDPCP WDR59 WDR93 WNT7B WSCD2 WWC3 WWOX WWTR1 XDH XK XRCC5 YAP1 YES1 ZBED1 ZBTB20 ZCWPW2 ZDHHC6 ZFP2 ZFP64 ZNF208 ZNF223 ZNF257 ZNF385D ZNF454 ZNF507 ZNF521 ZNF536 ZNF573 ZNF578 ZNF616 ZNF652 ZNF654 ZNF664-RFLNA ZNF680 ZNF713 ZNF74 ZNF804B ZNF805 ZSWIM6

Column: pbio.3002723.s005.xlsx-AnnotSV_cerebellum-Gene_name
Genes (89): ACTN1 ADGRL3 ANKIB1 ARHGEF17 ASGR1 BMPER CACNA1A CACNA1B CARS2 CCBE1 CCNY CCSER1 CDK14 CDKL5 CEP192 CNTN5 COL22A1 CTNNA3 CUL1 DAB1 DCDC2 DDA1 DGKB DIP2A DOCK2 DOCK4 EIF3M ENTREP2 EYA1 FARS2 FPGT-TNNI3K GLRA2 GPC5 GRID1 GSTCD HAPSTR1 HAT1 HDGFL3 HTR2C IDE IGSF11 IMMP2L INSYN2B KANTR KDM1A KIF13B LBH LLGL2 LRP1B LRRTM3 MAGI1 MAP3K13 MARCHF1 MFHAS1 NREP NRXN1 NSMCE2 OSGIN2 PCDH15 PDE1A PGAP1 POLD3 PPP2R2C RAPGEF4 REEP3 RFXAP RIMS2 ROBO2 SARS2 SCAP SEMA6D SENP7 SOX5 ST6GALNAC5 STX8 SYT16 TBC1D12 TBCD TEAD1 TFCP2 TNNI3K TNRC18 UCK2 ULK4 USP24 VRK2 ZBTB42 ZNF391 ZNF804B

Column: pbio.3002723.s005.xlsx-AnnotSV_PCC-Gene_name
Genes (54): ABCB4 ANK2 ANKRD28 ATM BTD CARMIL1 CDK5RAP1 CLCN6 CNTN5 COA8 DLGAP1 EPC1 FAT4 FER GARNL3 HDAC1 HEXB HHAT ITGA8 ITGBL1 KIAA1217 LEF1 LINGO2 MACROD2 MAGI2 MAML3 MIX23 MROH2B NDUFAF6 NETO2 NHS NYAP2 PLEKHA5 PRKCA PRP4K PTCD3 RAB10 RGS6 RGS9 SESN1 SLC4A7 SLX4IP STK4 TBC1D9 THSD4 TIPARP TMEM232 TSPAN9 TSPEAR TTC17 UBN2 WDFY1 WDPCP WWOX

Column: pbio.3002723.s005.xlsx-AnnotSV_WholeBlood-Gene_name
Genes (453): ACSS3 ACTL6A ACTN1 ACVR1C ADAM22 ADAMTS19 ADCY3 ADGRB3 ADGRL3 ADGRV1 ADK AFF2 AGMO ANGPT1 ANKIB1 ANKRD22 ANKRD6 ANKS1B ARFRP1 ARHGAP25 ARHGAP26 ARHGAP6 ARHGEF9 ARID2 ARLN ARMH4 ARSL ASTN2 ASXL1 ATP11C ATP8B4 ATRNL1 ATXN1 AUTS2 BACH2 BANK1 BCAR3 BGLAP BICD1 BRCA2 BRINP1 CACNA2D1 CADM2 CALCR CALN1 CAPN6 CASK CASP4 CASP8AP2 CCDC102B CCDC50 CCDC60 CCDC85A CCSER1 CCSER2 CDH2 CDH20 CDH6 CDK19 CDK5RAP2 CDK6 CDKAL1 CELF2 CENPP CEP112 CFAP299 CFAP47 CFH CHCHD6 CHL1 CHN1 CLDN14 CLIC5 CLVS1 CMIP CNTN5 CNTNAP2 CNTNAP5 COG5 COL11A1 COL20A1 COL21A1 COL22A1 COL24A1 COLEC10 CPLX2 CPN1 CPNE8 CPQ CRB1 CREB5 CRYBG1 CSMD2 CSMD3 CSRNP3 CTDSPL2 CTNND2 DAB1 DCUN1D4 DDAH1 DERA DGKB DHX30 DIAPH1 DIAPH2 DLG2 DLGAP1 DMD DNAH11 DNAH14 DNAH8 DNAJC13 DNER DOCK3 DPP10 DPP8 DSCAM DYNC2I1 ECD EDA EDIL3 EFCAB5 EHBP1 ELAVL4 ELMO1 ENOX1 EPB41L2 EPB41L4A EPHA6 EPS8 ERC2 ESR1 EXOC3L2 FAAH2 FAM184A FANCL FBN2 FBXL17 FER FHIT FOCAD FOXK2 FRMD4A FTO FUT9 GABRB2 GBE1 GDAP1 GLCCI1 GLDC GNA11 GPHN GPR158 GRIA2 GRIK3 GRIK4 GRIN2A GRIP1 GSTCD GUCY1A2 HDAC9 HECW1 HEPACAM2 HIVEP3 HK1 HSD17B4 HSPA12A HTR1F ICA1 IL1RAPL1 IL1RAPL2 IL7 IMPG1 INVS IPMK IQCJ IQCJ-SCHIP1 IRGM ITFG1 JAG2 KAT6A KBTBD12 KCND2 KCNH5 KCNJ6 KCNK2 KCNQ1 KCNQ5 KCNS3 KCNT2 KIAA0825 KIAA1217 KIF7 KIFAP3 KLF13 KLHDC10 KLHL22 KMT2E LAMA1 LCLAT1 LCORL LDB2 LDLRAD3 LMAN1 LNPEP LPP LRBA LRP1B LRRC47 LRRC49 LRRC4C LUZP2 LYN MACROH2A2 MAGI1 MAGI3 MAML2 MAOB MAPK10 MAST4 MBD5 MBNL2 MCC MCTP1 MDGA2 MDH1B ME1 MEF2A MEF2C MEIS2 MIB1 MLIP MLLT3 MNAT1 MPP4 MPPED2 MSL3 MTHFD2L MYCBPAP MYL1 MYO10 MYO1E MYO9A MYT1L N4BP2L2 NAALADL2 NAB1 NAV2 NAV3 NBAS NBEA NBPF19 NCAM2 NCEH1 NCOA1 NECAB1 NEK7 NELL1 NFATC2 NFIA NHLRC2 NMNAT2 NOL4 NRCAM NRG3 NRXN3 ONECUT2 OPA1 OPCML OPRM1 OR9Q1 OXSR1 PAK3 PALLD PARD3 PARL PARP11 PAX3 PCDH15 PCNX2 PCSK5 PDE3A PDHX PDLIM5 PHACTR1 PHACTR2 PHTF2 PIN4 PLCB1 PLD1 PLG PLXDC2 PMF1-BGLAP POGZ PPFIBP1 PPM1E PPM1H PPP1R9A PRIM2 PRKACB PTPN1 PTPRK PTPRM R3HDM1 RAB27B RAB33B RABGAP1L RAI1 RAI2 RALGAPA2 RALGPS1 RANBP3L RASAL2 RBFOX1 RBMS3 RBP2 RCHY1 RERE RFTN1 RGSL1 RHOBTB3 RNASEH2B RNASEL RNF180 RNGTT RNLS ROBO1 ROBO2 RPS6KA3 RTL9 RTN1 RUVBL1 SAMD12 SAMTOR SCFD2 SCN2A SCN4A SCN5A SEMA3E SEMA5A SENP1 SERPINI2 SESTD1 SETD7 SGMS2 SH3GL3 SHANK2 SHISA9 SHROOM3 SIPA1L1 SIPA1L2 SKI SLC10A7 SLC16A7 SLC17A3 SLC2A2 SLC30A7 SLC30A8 SLC35F1 SLC35F2 SLC35F5 SLC4A8 SLC7A11 SLC7A8 SLC9C1 SLCO1A2 SLCO6A1 SMOC2 SMYD3 SNAP91 SNTG1 SNX25 SOBP SORBS1 SORCS2 SOX5 SPAG16 SPAG17 SPAG9 SPATA16 SPIDR SPOCK3 SPRED1 SRPK2 SRRM4 SSH2 STAU2 SV2C SYBU SYN3 SYNDIG1 TAB1 TAF4 TAFA1 TANC2 TBC1D5 TBCEL-TECTA TBL1X TBXAS1 TECTA TENM2 TERB1 TEX35 TGFB3 TGFBRAP1 THADA THSD4 THSD7B THUMPD2 TIMP3 TLN2 TMEM117 TMEM63B TMEM74 TNRC6B TNS3 TRAK2 TRARG1 TRPC6 TSHR TTN UGGT2 UGT2B7 UNC13C USF3 USH2A USP40 USP45 UTRN UXT VAV3 VAX2 VPS13C VPS8 VWA8 VWF WDPCP WDR25 WDR43 WNK2 WSB1 XPR1 XXYLT1 XYLT1 ZC4H2 ZCCHC4 ZDHHC15 ZNF280C ZNF333 ZNF407 ZNF619 ZNF697 ZNF804B

Column: pbio.3002723.s006.xlsx-AnnotSV_all_cell-line_specific-Gene_name
Genes (150): ACOXL ACP3 ADAMTS2 ADAMTSL3 AFF1 AHCYL2 ALOX5 ANGPT4 ANKFN1 ARHGAP15 ATP6V1E2 ATP8A2 BACH1 BBS9 BET1 BICC1 BMP5 C1D C1QTNF1 C3orf70 CA10 CALN1 CAP1 CCT8 CEP63 CHODL CLOCK CNTNAP5 COL15A1 CPSF1 CSMD3 CTNNA2 CYSTM1 DCBLD2 DNHD1 DOCK1 DOCK3 DPYD DSCAM DST EPHA5 EPHX1 ERC2 ERICH1 ERP27 ESPL1 EXOC6B FBXO41 FCHO1 FGF14 FSTL5 GALNTL6 GPALPP1 GRB10 GRM3 GTSF1 HS3ST3A1 HSF5 HSPE1-MOB4 IFT122 IFT81 IL4R INKA1 INPP5F INTS15 ITGA9 KCNIP4 KIAA0825 KIAA1217 KLC3 LAMA5 LONP2 LRP1B LZTFL1 MAB21L4 MAP3K14 MAP3K20 MAPK10 MBNL2 MCTP1 MECOM MOB4 MPP3 MRTFB MYO18A MYO1B MYOF MYT1L NAALADL2 NBPF19 NDST3 NEB NECTIN4 NOL4L NSMCE2 OLFM3 PALS1 PARD3B PHKG1 PITPNC1 PKD1L2 PKIG PLEKHA8 PPIP5K2 PPP3R1 PRDM16 PRKCE PRKN PRPSAP1 RALA RAPGEF5 RASGRP3 RBFOX1 RERE REST RGS5 RNLS RSRC1 RUVBL1 SACS SCN2A SGMS1 SHC3 SHISA6 SLC14A2 SLC24A3 SLC7A1 SLC8B1 SORCS3 SOX5 SP4 SPAG16 SRPK2 SRRM1 STIM1 STK3 STK33 SYNPR TAF5L TEX15 TMEM131L TRPC6 TXK VPS33A VWA8 WDR27 WDR75 ZBBX ZNF133 ZNF208
